Paper: PMC6659643
Source: Rummagene, which extracts columns of genes from supplementary tables. Genes are given as human symbols even where the study used another organism, and not in the table's order.

Column: 41598_2019_Article_47379.nxml--001_surface_1
Caption: The molecular structure of ornidazole (seen in Fig. S**1**)  Adsorption energies for the adsorption configurations of ornidazole adsorbed on TiO2(101) and (001) facetsE adsAcid conditionsC2C3C4C5Basic conditionsD2D3D4D5
Genes (7): C3, C2, DIO2, DIO3, C4A, C5, MAB21L3
